Paper: PMC12123227
Gene lists read by software from the paper's tables and supplementary files (Rummagene). Names were converted to human gene symbols, whatever the organism studied; row order is not kept.

Column: fcell-13-1582961.nxml-TABLE_3-Protein_name
Genes (11): LRP2 KRT7 CDK3 KRT18 SERPINB6 HSPB9 COL1A1 AKAP4 KRT77 PARK7 AQP7
